Paper: PMC11109666
Source: Rummagene, which extracts columns of genes from supplementary tables. Genes are given as human symbols even where the study used another organism, and not in the table's order.

Column: JCMM-28-e18395-s001.xlsx-Sheet1-Unnamed_1
Genes (7): COL11A2 COL2A1 COL9A1 COL9A2 COL9A3 GAPDH PDE4C
